Paper: PMC8627011
Gene lists read by software from the paper's tables and supplementary files (Rummagene). Names were converted to human gene symbols, whatever the organism studied; row order is not kept.

Column: 13053_2021_Article_205.nxml--Genes
Caption: the FoundationOne CDx® (Foundation Medicine Inc., MA, USA) oncology panel, two pathogenic variants in RAD5**1**  List of genes showing alterations in the tumor-only sequenceRAD51DTP53AURKBC17orf39 (GID4)EGFRIGF1R
Genes (5): AURKB, EGFR, IGF1R, RAD51D, TP53
